Gene lists read by software from the paper's tables and supplementary files (Rummagene). Names were converted to human gene symbols, whatever the organism studied; row order is not kept.

Genes (1898): TRIM59, CNIH3, ZNF362, PDGFC, MYO1E, ARHGDIA, PIK3C2B, H2AC21, MRPL4, RNF220, ABCC8, SND1, CKS1B, TMEM143, CREB3, FOXP2, DOCK3, ZNF789, MFN2, CDYL, JAKMIP3, SRP68, LRRC3B, CMTM6, UBE2Q1, LCMT1, TMEM183A, UBE2G1, MUC19, NHSL2, SHCBP1, CCNA2, CDKN2AIP, AJUBA, MDM2, SLC6A17, CALU, NPY5R, PREX2, DNAJC6, KLHL18, SYNJ2BP, TMEM86A, FANCD2, SYDE2, GDAP1L1, SYN1, SYNJ2, PIEZO2, ARSJ, NDC80, GNPDA1, CAMK1D, KCNJ3, PDLIM5, FIS1, ARHGEF26, ZBTB38, TRO, TMEM121, SLC16A1, NUFIP2, SMARCC1, RXRB, ZFPL1, MEST, RPS6KA3, KCNC4, BEST1, PDGFA, EGF, CLCN6, PMP22, LARP1, PPFIA3, RTN1, ITGA5, JHY, ACOT7, WDR74, ITGA7, CEP162, NTN4, FGF17, MACF1, NPFFR2, SMARCB1, HCN3, HK1, SESN2, PDZD2, SMAD6, CREB3L1, TMEM178B, EIF1B, MSRB3, PANK1, GBA2, ZNF385C, PSMA2, ZNF587, HADHB, SLC1A1, FRYL, HDAC1, SAMD3, ZNF280C, WSB2, ADRA1D, ABCG1, EGFL6, SLC44A1, ZNF724, PLEKHM3, DISC1, GNPAT, EPCIP, PLCL2, PGCKA1, FTH1, CFAP92, KIF11, INKA2, SLC24A3, ZNF324B, MCM10, HSDL2, PAX6, H4C3, RAB6B, SFPQ, SCN7A, RGS9, KIF1A, MTF2, NAP1L3, SH3GL3, SLC7A3, DICER1, ECSIT, KIAA0930, CPD, LMCD1, KCTD7, INSYN2A, DIAPH3, CHST1, RPL18A, PLXND1, LRP4, MTFR2, ST6GAL2, SLC44A3, DNAAF4, NPEPPS, VPS51, PTPN14, DACT1, GOLGA7B, CBL, PRTG, STX16, PCGF5, MOB1B, FAF1, ADCY7, MMAB, IL11, LRRN4, SDC2, SMTNL2, RELN, ATCAY, RGL1, ADAM17, STX1B, ERBB4, MRPS6, GIT1, PIGF, NUBP1, JAM2, SREBF2, MSI2, IGF2BP1, RAB3IL1, GDF15, PHACTR1, OLFM1, C14orf93, CEP112, IFI16, HMGB2, CD248, DUSP6, JPH2, PROM1, PLAT, MTSS1, MYC, TCEAL3, PRDX6, ELF1, DDX39B, TPM3, ZFAND6, KCTD15, CTNND2, PRRT1, ZNF512B, EPC1, CEBPG, SLC12A8, ATP6V0A1, RTTN, AOPEP, SATB1, TMEM229B, DLX2, PITPNM3, DLGAP5, FSTL1, ARL6IP6, ZFYVE9, PRSS12, LRFN4, PRKRIP1, MBOAT1, G3BP1, ITGAV, EPPK1, GLRA2, SLC35B1, PDZD4, FAM171A1, ARHGAP33, F11R, POLH, TGFBR1, PPM1E, UACA, AHSA1, PODXL, ZGRF1, R3HDM2, GPR61, E2F3, FGF12, ETV1, BAALC, CCNI, EMP1, FAT1, BLTP3A, PCDHA2, CFAP61, RAB29, PHACTR3, ARPC3, RNF187, SHROOM4, ARRB1, INVS, MAPK7, RAB11FIP4, SPOPL, CLN5, GNA11, VIM, PPP1R3E, FRS3, PITRM1, EEFSEC, STOX2, ANKRD1, WNT7A, HELLS, ABHD3, VPS28, NEK2, YES1, APTX, CAMK2N2, IGFBP5, MYH9, NOCT, PSD2, CCDC81, ANKRD44, GPR137, TULP4, VEGFA, SYN2, SENP3, GRID1, FBLL1, MBNL2, NABP2, CDK5R1, MATCAP1, ZNF428, RPS12, USP5, SLC4A4, RDH10, ETS2, CCN2, ARHGEF39, TRIM27, PIP4P1, TICRR, DUSP7, ZNF555, UCP2, TCIM, IGFALS, TMEM198, SGO2, TXN2, TMEM164, SRPRB, ANP32A, ALPL, H2AZ2, HELB, ARHGEF9, ZNF365, BRSK1, MSMO1, MED17, FAS, MAL2, RPS23, MAP6, GSK3A, NTPCR, HRK, NPTXR, NUAK1, CEP55, EPB41L1, NPM2, BUB1, ADAMTS16, CDIPT, MRAS, CDK2AP2, PPIL1, SLC7A14, KCNJ2, SNAP91, DSG2, KCTD16, LPP, ANAPC15, DOCK9, PAPLN, RAC3, ACD, TBC1D32, CORO1C, B4GALNT1, LRIG3, JAG1, PEX19, BRPF3, CILK1, RIMS3, ENPP2, SPARC, GOLIM4, MAPK3, TEX9, PDXK, COL5A3, TLCD3B, CYB5A, LGALS4, TWSG1, TPM4, SMAD5, SCPEP1, GLIPR2, COL2A1, HAT1, SVOP, DNAJC4, CHGB, POLQ, RAI14, WDR11, CYP51A1, C4orf33, PDCL, SPICE1, NEK1, SVEP1, F2RL1, ANXA2R, RUSF1, AK5, ARHGAP23, DDX56, SYT5, SYNE1, C3orf52, WDHD1, CLEC2A, COL9A2, AHCYL1, ETV5, FADS3, FOXO6, CUL4A, SARAF, AMPH, TRPM3, AGO1, TBL1X, EPS15, REXO4, DMRT2, NEDD1, ZBTB22, SPTLC1, PRDM12, NLE1, TNMD, S1PR2, ADAMTS12, DEPDC1B, EIF1AY, PAPPA, MYG1, LPAR2, STAG3, STAT3, ITGA1, FAHD2A, RP2, SORT1, YTHDF3, EDF1, ELAVL3, ATXN2L, DDX19B, ZNRF1, ZNF81, ACSL1, MFAP3L, ALDH2, DIPK2A, ANXA1, RPS11, B2M, RASD1, NBPF10, ARHGEF37, KIF4A, TENT5B, RAB39B, ATP6V0B, COL4A5, SLC7A11, PGD, DUSP26, RPL30, GNS, MGME1, CMIP, LRP11, NF1, NAV3, SNX5, ZNF106, PIP4K2B, GABRG3, H4C5, THG1L, ZNF850, SIM2, PNMA3, ANK2, HUNK, KIDINS220, BOD1, REST, ZNF469, RUNDC3A, FAM184A, NOP56, FAM216A, SOCS3, NUSAP1, PCBD1, PALLD, CACNA1A, GRSF1, PPIL6, PNMA5, ENAH, TMEM132E, CERS6, SLC15A3, RAB31, TTLL3, AARS1, FANCM, TRIM9, IGFN1, AAMDC, NYAP1, NEUROG1, SNPH, GRIN2A, MAN1C1, DTX3, SFRP2, SPINT2, PTK2, DTL, TRIAP1, RHOA, SLC1A5, ZDHHC9, SEL1L, PA2G4, MOB3B, SLC38A1, IFT57, GRM5, HOXA7, SGO1, ITGB8, WWC2, EPHA10, KCNB1, MIS18BP1, FST, PHF2, VPS26B, PBK, MACO1, SLC6A16, PCDH15, ROR2, LITAF, TBC1D25, ERI1, SV2A, CHGA, CDK5R2, GINS2, PIGZ, GABBR2, TMX1, ZC3H7B, STX1A, ATP2B3, ATP6V0C, B3GNT4, REEP1, SLC12A2, CCDC60, PTX3, KDM5A, CPT1C, CSF1, SLC7A1, SDC4, IARS1, ZNF467, PLCG2, GINS4, AHNAK, SSBP3, EPHA2, KIF18A, HS3ST1, UBE2L3, ANKS1A, CD274, CADM4, TRIP12, EHD4, PROKR1, NUDT4, TRDMT1, NFIL3, C1orf174, FAM111B, ANKHD1, KIF20A, H2AC15, XRCC2, KMT2C, ST6GALNAC5, CEP135, BCHE, SH3BP5, NT5M, RHBDF2, SPOCK2, FABP7, ETS1, ADRA1A, TRIB2, DPYSL3, NUCB2, EXOSC6, PCYT2, GAREM1, LAPTM4B, EXOSC8, VASH2, NEUROD4, IGSF11, ZNF622, STMN4, SF3B4, CCN1, NUF2, RSU1, RTP1, SERPINE1, TCF12, UNC13A, KAT6B, ARF1, LRRTM1, JADE2, CHRDL1, GEM, HIP1R, TERF2, ANKH, EIF4EBP2, ADGRG6, NEK6, CPM, PLPP5, REEP3, ASF1B, PSRC1, FER1L5, MYL12A, MCM6, BORA, WDR82, EFR3B, KANK3, STARD13, CACNA1E, LIX1L, FBXO22, USP53, ATP13A4, BTG2, RPLP0, LHX1, PRDX5, AP4M1, CFAP53, TMEM47, SMC4, IMP4, LDAF1, CALR, TESK1, SOX12, EML4, PITHD1, SCMH1, DOC2B, CLIP3, CYB561, WDR59, PPP1R13B, ARHGAP19, NCAM1, LYSMD1, CREG2, SLC7A5, STARD10, CENPF, MEF2D, SOX6, ULBP1, STON1, EVI5, RGS7BP, GRAMD1A, DPYD, FSTL4, ACSF2, RHPN2, DENND5B, MTCL1, MCM3, AQR, NES, IER3, GPSM2, KIF23, CCNB1, CDH2, CRISPLD1, TARS1, PPP1R11, LPIN2, PRC1, ITPR1, ZNF589, NSFL1C, SEC11C, ANO6, UTP20, FECH, OGT, TPX2, BRIP1, UBE2V1, EIF3F, CDC20, SDHAF1, CEP128, TMEM158, PLS3, KIF26B, KCTD14, CFAP57, CDKN1B, IL34, A2M, UVRAG, BMP8B, KPNA2, RBPMS, STRA6, SLC35D2, CDK1, CDC14A, TRIM46, NKTR, APOLD1, RBMS2, LRRFIP1, UCHL1, ACTN1, RPN1, ACAT2, PDIA6, NCS1, MAML2, MAPK1IP1L, AP3M2, CKAP2, ADAM10, PTPRR, TUNAR, ADCY1, NEDD9, TEAD1, DPM2, AAAS, QKI, TMEM184A, TPM1, DLX1, BUD31, CAMK2B, CASP2, SCIN, MKI67, IQSEC3, HSPA9, FBXL16, DPYSL2, ETAA1, ZCCHC2, MYH14, FLVCR2, MTHFD1L, CABP1, PPP3CC, ANKRD6, RIMS4, PAFAH1B3, USP31, SLC26A11, MIB1, HSPA4L, RPS6KA4, TCEAL5, PAWR, TGFBR3L, SYNM, LIFR, ITPKB, DTX1, HNRNPM, TRIB3, SSR2, CSRNP2, WLS, BMP7, SYT3, C1QTNF4, NAMPT, KCNIP1, PPM1H, SKAP2, CDC45, ZNF100, OCA2, ZNF69, PTPRE, HCN2, PTCHD4, NALF2, MSRB2, MIIP, DUSP12, SPATA6, TMEM74B, INTS15, RNF213, CNN1, TRIM47, ORC6, RGS7, CCDC150, PLEKHG4B, IGFBP4, CAMK2D, PINK1, COL5A2, MRPS2, GPRIN2, SFXN2, ECT2, VAMP2, RAP1B, MND1, STPG1, MTMR12, LIMA1, PAFAH1B2, SMARCD3, MYO5C, PRKAR1B, RBFOX3, LGALS3, UBE2M, RALGPS2, EMC9, RPL10, MALT1, ADAM9, CBFA2T3, TFAP2A, RNF112, SPP1, SLC30A10, KIF2C, FRG1, STK26, ADCK2, EVL, NUAK2, TOP2A, DOCK1, ADGRL1, STK3, TFDP2, MELK, GJD2, LUZP1, KBTBD3, HPCAL4, TOR1AIP2, DNAJB9, ARHGAP29, FILIP1L, FAM174B, FAM3A, TNPO2, HSF4, TTLL11, CCNE2, KIF18B, CKS2, GTSE1, SULT1C4, CACNB1, RPA1, PON2, CNTNAP2, NABP1, RAB13, HM13, ENG, RCOR1, RTKN2, LRGUK, ZBTB16, DCTN5, COXFA4L2, RASGRF1, BASP1, TDG, FRAS1, ZRANB1, RPS20, COX19, LYPLA1, CNNM1, OXCT1, SACK1D, SYT2, ADIPOR1, PDE10A, SHMT2, TRIM22, RBBP7, EVA1A, ALDH7A1, ZNF587B, IRAK2, PSMC4, LAMB3, SDCBP, ANKUB1, ACACA, DNAJC1, CHRNA5, APAF1, EPHA4, SOCS7, SHROOM3, PHF1, NT5DC3, PLAGL1, VMP1, RAD51AP1, SFMBT2, JAZF1, PHC1, EIF6, UBXN2B, TP53INP1, TRANK1, TDRD12, ATP8A2, BCORL1, SLC2A3, COA7, IL1RAP, LRRC8E, C1GALT1, CEMIP2, ARHGEF6, NNMT, AKR1C2, NDUFB1, ERI3, IGFBP3, SELPLG, FDPS, CCDC88B, GLUL, SPTB, DRAM1, FAM220A, JPH4, SEZ6, HACD3, FZD5, RBP4, ASCC3, GLIPR1, DBNDD1, STK17A, KAT5, GPR27, JDP2, M6PR, TSHZ1, STRN4, GOT1, NEUROD2, HERPUD1, LRRC59, SNCB, FMN1, SAMD4A, PSAT1, FOXO3B, NR2C2, YBX1, XBP1, PYCR1, CAV1, EXT1, LRRC47, HERC4, ALG8, AKAP13, KLF11, YPEL3, LTBP1, CELF4, WDR37, CDR2, ROCK2, MYO6, TMEM222, ASTN1, ELOB, TATDN2, MMP24, HOPX, PIP5K1A, SCHIP1, MAPT, ETV6, IGF1R, KCNA3, CACNA2D2, PDK4, ANXA2, DLGAP1, PUM3, ACER2, IQSEC2, CNN3, KCNA2, OPTN, GORASP2, LCOR, PRX, RUSC1, SMIM12, ABCC9, ITGA6, MAFG, RAP2C, SH3BP2, HMGCR, YIPF2, SALL1, TSPYL2, VGF, RNF185, PMAIP1, ARHGAP35, ZNF559, FYCO1, SINHCAF, TOE1, PPIB, RAP1GAP, IQGAP1, LRRC75A, ITCH, KIAA0408, SHISA7, WDR1, GOLM1, TK1, ZFP69, DPH6, CTSV, FZD6, EDA2R, RAB33A, ZCCHC12, TRMT1, ALKAL2, SMS, HIGD1A, TENM2, TNFRSF19, CDCP1, USP28, DIS3L, BCL7A, TF, HYOU1, PHLDB2, CHEK1, ADAM11, EDARADD, FOXO1, ARHGEF7, HAUS6, NR4A3, AP1G2, PFKP, CDS1, TSPYL4, CROT, GPC4, PRR14L, HERC5, CLVS1, TRIM56, CDCA7, ARMCX6, CDK2, NACC2, AURKA, MAN2A2, NEXMIF, ANP32E, CELF5, LIF, LATS2, SHC1, XPNPEP3, ENTPD6, EDNRB, DNAI1, GABBR1, FOXJ2, SPIN3, WWTR1, RNF130, NHSL1, PRKCB, GINS1, RTL6, MMP2, ADAP1, GLIS3, RIOK1, GAS2L3, PPP1R3B, HSPB8, TCEAL2, PNMA8A, TIMMDC1, DDIAS, CABLES1, P3H2, XAB2, AXL, CXXC5, C20orf96, TAGLN, MYBL1, CHD7, XPC, ROCK1, MPP2, F12, ACTA2, FBXO25, TMEM268, MAMDC2, L3HYPDH, INPP1, POLR1E, FAM161B, STX5, CAMKK1, COPS3, TACC3, PLEKHH2, RRM2B, HHAT, MYOF, DCAF8, LCN12, LTA4H, LHFPL4, TMEM18, TLX3, SLC35E1, SATL1, KIAA1958, GUCY1A1, CNTN2, ABLIM3, ELL2, TMEM63C, RAPGEF1, AFF1, NET1, FHL2, PSPH, PCK2, SPATC1L, WWC1, UCK1, SIPA1L1, NFYC, SIK2, MTMR8, SSX2IP, PTCH2, LGI1, MCUR1, GNAO1, STRN3, CLDN1, ZNF561, MIPOL1, SAMD10, WBP2, CARS1, ADM2, ZNF217, NSG2, TIGAR, VPS37D, CFAP44, PRR3, E2F7, AR, GAB1, YJU2, AASS, PPP2R1B, GSN, PRIM2, CIRBP, NUDT10, INPP5D, RBM15B, CPT1A, PALS1, CIT, MOB1A, THBS1, LRWD1, UNC79, SIRT3, MID1, KBTBD11, SCD, SYN3, BNIP3L, LAMC1, FAM111A, UNC119, CRYZ, SLC9B2, ESCO2, TMEM130, UHRF1, POLR2I, OSMR, SYT13, ELFN2, ARHGAP42, PAX2, GNL1, ANKRD40, RMND5A, SSU72, BRCA1, C2CD2L, MTURN, ZNF410, FAIM2, GAP43, LRRC2, EXO1, HMMR, LANCL2, CIZ1, LIN28A, ATP9A, USF1, FLYWCH2, CCNB2, SH3KBP1, NCOA7, MYLK, PNMA6A, TTLL12, CCSAP, TRIM67, BCKDHB, KDM4A, TXNDC11, SYTL2, CSRNP1, SLC18A1, UBE2C, PQBP1, SMAP1, EIF2S2, B3GALT4, ZDHHC22, ZBTB5, ZKSCAN1, ZNF787, TMEM163, RPE65, MAP2K7, CEP83, OLFM2, CTNND1, RFTN1, FOSL2, HNRNPA2B1, SPC25, AMER3, ARL3, SPX, ZIC1, BSN, FOS, ARNT2, S1PR3, PRICKLE1, PIP5KL1, TSPAN12, GLI3, SLC30A1, SPRED1, HEG1, DOK4, MPP3, DDIT3, PPP1R16B, KIF15, FBXO41, ABHD8, TMEM63A, EZR, ATP13A2, NASP, HRAS, PCDH9, RPL36A, HAX1, COL11A1, AP3S2, WNT3, NR6A1, PPP2R2C, VCL, ANKLE1, FITM2, ACSBG1, NID1, DHFR, ARHGAP11A, PLCZ1, CDC25C, STK11IP, TSNARE1, H2AC25, FANCI, NPL, RBM47, CTDNEP1, SNX30, NCAPG, ATF4, COG8, CDCA2, RIPOR2, ALPK2, PREB, INSYN1, C6orf118, C3orf80, GRIN1, RAP1GAP2, EIF2B4, RRM2, JMJD6, RPL14, COL26A1, TIMM44, SLC4A10, H2AC8, ULK4, ZNF551, ELK3, PGM1, AFF2, CEP152, SMG7, CDK12, LRCH3, RIC1, GABRQ, DNAAF10, NUP43, SLCO4C1, CBR4, BUB1B, IKBIP, MXRA5, RADIL, SEC14L1, LGI3, PTGR3, TOR1B, GPR50, BLCAP, EEF1B2, UBE2L6, OSBPL3, LMO4, FANCA, CLCN3, ABCB1, EMILIN2, MYH10, CLSTN3, TENT5A, RUNX1, CHEK2, CGNL1, PDE2A, ZNF254, ZMIZ1, CD109, DHCR7, FAM149A, COL1A1, JUNB, PRKCZ, CALD1, FIZ1, CENPU, APBB2, ABCA1, TTPAL, WARS1, PLD1, IGSF3, FRY, LRRCC1, SP2, KNL1, NRP1, GTPBP1, TBC1D24, ZEB2, PRKDC, OPRL1, MAPK8IP2, C8orf33, AKNA, MAGEE1, REM2, DDR2, CACUL1, LARP4, ARMC12, SALL4, KANK4, POU6F1, RNF19A, COLGALT2, CDK6, RPP25, NRL, APBA1, LHFPL6, TSC22D3, SOX4, IGLON5, GASK1B, LARP6, CDK5RAP2, MRPL54, DDIT4, ASNS, TNFRSF10B, OS9, PNPLA1, GPR85, HIF1AN, CDKN1A, CENPQ, PORCN, TDRP, PEAK1, CMTR2, CDC73, ADGRV1, TBC1D4, KCNS2, ASPM, TPST2, CA12, CS, ANO4, FEZ2, ZNF697, OTUD5, CDCA7L, KLHL35, CEBPB, RAD51B, EEF2, RAD51, NCOA5, F2R, OTUD7A, MARCKS, SEZ6L, CACNA1B, DGUOK, HEATR5A, PHYHIP, MYCBP, BEND5, SCML4, BCL6, WEE1, MACROH2A2, TRIM66, HCN4, ARFIP1, HECW1, CAVIN1, TBC1D17, HIRIP3, ZWINT, CALM1, ARHGDIG, PRSS23, GRPEL2, SGF29, PHGDH, RNASEH1, ANLN, TMSB4X, ACER3, TBC1D30, LMNB1, GJA1, ENTREP2, CENPK, EPRS1, SHC3, UBL3, ERI2, OLFML2A, RHEBL1, LRTM2, ENTPD3, KIRREL1, PPP4R2, YAP1, FTSJ1, MTHFD2, FLNA, TFAP2B, NFYA, ANO2, NIN, BOC, NRG2, APOBEC3B, PRL, KAT6A, TRIM68, CTTNBP2NL, TBKBP1, SPRYD3, SERPINH1, AK3, MC4R, GADD45B, BTBD6, FHIP1A, ECE2, SYVN1, GNG12, SPATA18, LGR5, CAMTA1, DPY19L3, RALGPS1, ITGB1, TTK, PRR13, ENPP3, CENPH, C12orf57, NFE2L1, ZFP36L2, ACAA2, NMUR2, AAGAB, CEP41, NWD2, CDKN2D, MORN4, FOLH1, GRK3, MOXD1, TNS1, KPNA1, TSR3, C11orf24, SCAMP5, MEA1, XKR7, FKBP2, CBS, TMEM11, LDB3, COX7C, MTMR10, PPM1D, PLPPR4, CABLES2, COL4A6, SPATA1, PRXL2B, MAPK8IP1, PABPC1L, PPP1R9B, SHANK3, FBN2, DRP2, FUT8, CDHR1, MAPRE2, FAM20C, WDR83, CADM3, PLK1, ZBTB12, LPCAT4, MAGED2, CHD5, CNRIP1, ANXA5, MNT, NDE1, ARHGAP11B, ENO2, ZNF655, RPS27L, ATP13A3, ASS1, SCP2, PJA1, PEX11G, MIA3, CARMIL3, RACGAP1, DEPDC1, SLC3A2, BAZ1A, GADD45A, ATP6V0E1, SPOCD1, ATP2B4, NXPH3, EGR3, NEURL1, GABRR1, DPY19L1, DDB2, NKAIN1, CDC42EP3, SSTR2, RPLP2, PRRG3, PELI2, YARS1, DHX35, TPBGL, NUDT7, API5, SNTB2, CBX6, ZNF107, ALDH1L2, FICD, CD8A, AKR1B1, TMPRSS7, TMEM179, FNDC4, DEPTOR, UXT, ZNF16, CTIF, KNTC1, SBNO1, EYA3, TMEM8B, SIAH2, NEMP1, MAT2B, MYT1L, SOX3, CCDC120, UAP1, CHRM3, FAM227B, INSIG1, MAP3K15, FADS1, KCTD9, GLT1D1, GALNT16, SPART, LRP6, TM7SF3, PRNP, STX17, RBM25, CADPS, SLC1A4, IL6ST, NEK9, SEC61B, ETFRF1, CKAP2L, SNAP25, UBE2J1, ABCF2, SLFN12, ASIC4, DERL3, SPRN, SCN4B, FAM167A, AP2B1, FGF13, ITGA4, RIN2, SHH, MISFA, ZCCHC18, NKX3-2, PRR11, RPS29, ZMAT3, TIMM13, ERO1B, GID4, RPL21, DIO3, KCNK2, CEACAM19, PGRMC1, KIAA1191, UBXN1, RCAN1, RNF150, TMSB10, CHODL, XPOT, BIRC5, HSD17B1, ADGRA2, NUP98, FNDC3B, IGF2BP3, GPBP1L1, CACNB3, SPINT1, JAG2, PACS1, RASL11B, PTPRQ, PRKX, IL13RA1, CEPT1, PARP6, HOXA5, BRD3, CHAC1, TFPI2, ABL2, GPR161, MSTO1, LEAP2, SUMF1, CP, FKBP10, CENPA, PCSK1N, LUM, CAMK2G, MID1IP1, ARMCX1, ARHGEF10, LCN9, CTNNBIP1, KIF20B, POC1B, TOM1L1, H2AC6, LRATD2, ACTC1, SFRP5, CYB5R4, CA2, EIF1, WIPF3, ACAD10, BMP6, PLD6, UBE2QL1, MVD, HLA-B, PPP2R2B, RDX, TMEM266, OTUD7B, UBALD2, SGMS2, ATAD2, KIF14, ELF4, CCND1, SOBP, AMER1, CDHR2, ATP1A3, FOXO3, GNG11, PARVG, GFOD1, SPAG5, SLC8A3, SAMD14, KANK1, OCSTAMP, HMX1, CDC42EP4, TAFA5, BSDC1, TTF2, MCAM, NOTCH2, COL14A1, EGR2, CASP9, PTPN12, RPS6KA2, TNFRSF10D, LPCAT2, CENPI, SLC25A21, SMC2, EIF4EBP1, POLD2, NEXN, KCNK3, THEM6, PARP4, EPHA3, ERCC6L, MYO15A, C1orf226, CACNA1I, PARD3B, FREM2, SLC25A1, PRKCE, GPX3, SPATA13, LIMS1, BRCA2, GNG4, ALKBH7, ATG13, REXO2, C21orf58, ZNF641, FDFT1, SQLE, ERP29, EOLA1, MAZ, TMA16, DERL1, ARMH4, CDKN3, SLC27A2, ZSCAN30, ZNF446, PAX8, EGR1, USP27X, SYT6, KLHDC7B, RIMKLA, NCR3LG1, TBL2
Column: NIHMS1537448-supplement-SI_dataset_1.xlsx-COMBINATORIALvsCTRLs-FDR10-Gene_name
Caption: conducted RNA-seq of 21-day NGN2-excitatory neurons with SNAP91 and TSNARE1 CRISPRa/i (Supplementary Fig. 3A–D, **Supplementary Dataset 1**)

Genes (1135): ARL3, HYOU1, URI1, NR2F1, PLEKHB2, RCN1, CSRNP2, SUOX, SNTB1, GRIN2A, CPE, DPYSL3, KLHL9, PLCZ1, NYNRIN, MTHFD2, KITLG, PDIA6, G3BP2, BEX1, PIP5K1B, C11orf87, NES, TOM1L1, LGI4, TRIM2, KDM5C, RAVER2, CHST2, PDE1C, TBC1D24, DDIAS, TERF2, AARS1, HSPA12A, SIAE, ZNF34, PACRG, CREB3L2, CEBPB, GRK5, L1CAM, FBXO44, GBF1, ARHGAP11A, SOWAHA, DDR2, RPL21, HPCA, CCN3, MARS1, FBXO21, CDK5, SEL1L, UNC5B, SERP1, CDK5R2, BCL9, TGFB1, TMED5, TMEM35A, HMGB2, MAGEF1, ARPC2, NOP10, BMP7, DIPK1A, NDUFA12, GFOD2, ASPH, CREB3L1, TMEM50B, PORCN, ACTB, EID3, NIPAL3, CEPT1, SURF6, GOLGA8A, NEMP2, LPCAT4, TERF2IP, CHAC1, GRB2, SLC25A26, UAP1, RAB6B, SLC44A1, SCML4, STX16, DIDO1, NPR3, LASP1, COPS4, MAP1A, NXPH2, LAMB1, COG1, FBXO2, MCF2L, RIMBP2, EIF2S2, TUBA1A, TUBB4A, HK2, DYNLL1, DOCK10, MANF, SLC33A1, MTLN, KIF5A, NAP1L3, GPR162, SRRM5, JAK1, GREB1L, STT3A, MAP3K12, INA, PGM2L1, CRIM1, NDUFA2, CIMAP3, MFAP3L, PDIA3, PNPLA1, NRSN2, MYBL1, PSMC2, VGLL3, KIF1B, KIAA1549L, WDR1, ESRRB, ARPC1A, NMNAT2, ITSN1, SULT4A1, XPOT, GAP43, ADM2, SRP14, ST8SIA3, MAP1B, PLPP6, HNRNPH2, PYCR1, AHNAK2, CERS6, KIF5C, SMIM10L2B, CKAP2L, SLC38A1, CYB5D2, LIMK2, CNTN1, PLEKHA7, NRSN1, NAP1L2, ALDH7A1, CYB561A3, SLC12A8, AMIGO2, NEDD4L, EIF1, TTC17, MADD, HIC2, SAP30, PITRM1, SLC7A1, GAD2, ECT2, MLEC, KCTD10, INTS9, ZNF343, SLC12A5, WRN, GARS1, PIP4P1, DNAJB9, P4HA2, SON, ADGRA3, WDR86, NAV1, RBP1, MAPRE1, NEK2, DLG3, ZMYND8, GNL1, FUS, NXPH3, GRM5, SH2D3C, UTP3, CUBN, SRRM4, CYRIA, SUPT16H, NPC2, JPT1, C5, PTPN1, BEND6, CACNA1D, ZNF544, ATF5, CACNA1G, CAPN5, TSC1, BRCA1, PGM5, DYM, PFKM, CD44, PSPH, SCHIP1, BAZ2A, COLGALT2, WDFY2, MAP2K5, KIAA0930, KNL1, FAM168A, NAPB, TXN, TARS1, PCDHB8, RYK, ASS1, NDUFB6, PSMD2, WDR47, SLC3A2, RAG1, CFAP61, MYBPC1, PCDH1, FTO, PEBP1, NEDD4, SAMD5, CCND2, YWHAH, HERC1, FICD, KCNC1, SLC35G1, ABLIM1, KIDINS220, TECTA, IGSF5, ZNF576, CHPT1, PARD3B, MMRN2, BCL11A, NLK, RASD2, WIPI1, NR3C1, IGFBP5, LYSMD1, LSM11, ANK1, WWC2, ARHGAP17, LAMA1, SELENOS, SLC25A4, ENC1, IQCN, ADAM28, SV2A, PBX3, PKD2, ZCCHC12, XKR7, CORO1C, NEUROG2, UBAP2L, TANC2, CCNB1IP1, PCDH10, NAA40, GRM7, MDC1, RHOB, RAMACL, NWD2, FRY, ZFHX4, HSPA5, NEBL, HECTD4, OSTC, HSPA4, CA2, RPLP0, TAS2R4, RMND5A, YBX3, CBS, LONRF2, PDZD2, RPS15A, EWSR1, CDC25C, DEPP1, SHROOM3, HSPA9, SLC7A3, IFIT1, SEC11C, OGDHL, ANLN, CIT, C6orf118, DLC1, OAZ2, LYZ, FCHSD1, BEX4, C14orf132, CFL1, EID2, GABRG3, NOP16, PDGFRA, TPX2, ALDH1L2, ZNF445, LPAR1, FOCAD, MTMR10, PBK, KCNJ16, KIF15, HNRNPM, MAN2A1, CEP55, GFAP, MSRA, ATXN1, TUBB2A, APBA1, PRICKLE2, GLYR1, MICU1, CALM3, CKMT1A, SLC15A2, MORC4, SEPTIN1, VWA5A, EHD3, YWHAQ, AKNAD1, USP16, GUCY1A2, MAML3, PROM1, EPRS1, STX1A, LARS1, STK17B, KIF14, TP53INP2, BACE2, RIDA, ENPP2, HIVEP2, LRRN1, NFE2L2, PDPK1, STXBP1, CDK6, KIF3C, AOPEP, KCTD15, XBP1, CCDC51, CLIP1, SPAG17, BOLA3, HDAC9, KCNB2, C1QL4, RAB6A, MAP2, SMAD9, HEXIM1, MAPT, ZNF395, GCNT1, NDUFA6, ATF7IP2, ANTXR2, ENDOD1, LRRN4CL, PARPBP, MCF2, DNHD1, B4GALT5, ADAM19, HK1, FAM222B, PAFAH2, NUF2, CCNB1, JUNB, DLEC1, SNX5, MSH4, IFIT2, RASGEF1B, CSRNP3, ATP5F1B, CNTNAP3B, CANX, ACSL4, KPNA6, ZNF551, TPP2, LHX4, NADK2, KIAA1549, STMN4, POMK, RND2, MTSS1, MAP1LC3B, ANKRD17, ANK2, AK7, DACT3, YWHAB, SPATA18, EIF4EBP2, DCLK1, CHRNB2, CHGA, BUB1, SLC7A2, SOX1, SPRED1, MET, NDC80, DCAF5, UBL5, USP3, RTN4, MAP6, KIF20A, BASP1, DNAJC3, NPL, PPP2R5D, ERO1A, EPB41L4A, STT3B, NPC1, ID4, CLTC, UQCR10, APBB2, ANTXR1, MTA2, KISS1R, ETV5, TLN2, COL12A1, NSF, ARMCX2, RIPOR2, GSPT2, CLIC4, VWA3A, MGAT5, HACL1, LAMA2, MRPL34, LAMA4, ABCA6, SCN2A, SYNJ1, USH2A, SCRN1, TMEM81, NUCB2, PDE4C, TNS1, H2AJ, TRIM46, CA5B, KRABD2, SERPINE2, ROBO1, ARHGEF28, APOLD1, AKAP19, VAMP2, DCAF7, POLQ, TAL1, EMILIN3, CHRNB1, GPR12, SBF2, ACP6, CNR1, JUN, PRRG3, LINGO1, ATP5MF, FHIP1A, TSPYL4, MPP2, CDH23, ERI1, POLR2A, GNAS, AHNAK, ARC, ARID1A, XKR4, GDPD5, ULK3, CXXC4, HSP90B1, SLC39A14, SSTR2, HTATSF1, SLC4A8, SERPINI2, ADAMTS20, TNFAIP3, VPS37D, PTGER2, PJA1, IARS1, ATL1, CEP70, DERL2, DQX1, NPM1, MLLT11, ABCA7, ERC1, MTTP, UBR4, RUBCN, SGO1, PHF23, ATP2B4, KIFAP3, TMEM169, PCBP2, CALM1, DGKG, FOXN3, UBE2Z, SYP, SCG2, RUFY3, MARCHF4, RNASEH2B, GNAL, RUSC1, E2F7, GPR21, ASNS, ACAP3, NBEAL2, CDC42, AKR1C2, TRIM52, ATP6V1A, CRACD, ASXL3, NFS1, MCFD2, LOX, VEGFA, KIF27, ADD1, NAP1L4, PRRC2C, CACNG5, PKP4, SAFB, CLSTN3, PAK5, CSTF2T, CEP112, ALPL, ARF3, TRIB3, XPR1, KIAA0513, DCX, SETX, SCD, AKNA, PPP2R2B, ARID3A, SEMA4G, CACNA2D3, HDAC5, UBQLN2, EIF2S3, MYL6, ADAM32, SLITRK5, IKZF4, THEM4, PDIA4, CARMIL1, CHD8, RPS3A, MNX1, PRKACA, GRAMD1C, LITAF, SMURF1, PRRT2, RELL1, RBFOX2, SSR3, AFAP1L2, ARHGEF25, AP2M1, VLDLR, NIPAL1, CAP1, ANKFY1, ACLY, ZFYVE1, STRIP2, EPB41L1, VPS53, NPAP1, TRIM5, SPTAN1, CAPZB, GNG3, KLF7, NCBP3, KMT2A, BCORL1, AKAP6, CRTAC1, CCNB2, WARS1, ULBP1, ACTR1A, SCRG1, ATP5IF1, MND1, PABPC1, NEFM, NSMAF, MAPRE2, C2CD4C, FBL, PSEN1, NFATC3, SESN2, TMED10, SMCO2, GPR137B, RHOU, SLC32A1, DMGDH, STX3, KLF10, FXYD6, CRTAP, TMEM209, ARPP21, TOMM40L, PAQR5, RUSC2, LAMTOR4, GOT2, UBE2H, NFKBIB, ANKUB1, THRAP3, ST3GAL6, MTHFD1L, ATP2A2, CRELD2, SERPINI1, TINCR, COXFA4, SECISBP2, ATP6V1H, PSAT1, SRD5A3, LRRC2, CLP1, SERPINB6, NDUFS2, HKDC1, GPRASP2, AK4, IST1, ATP6V1E1, PLA2G4A, PIF1, DIP2B, SART3, YKT6, CRELD1, UBE2O, RNASET2, ADORA1, TSPYL1, RGL1, UGP2, NISCH, PCDHAC1, SLIT3, GTF2IRD2, ADRA1A, CRISPLD1, R3HDM4, TOP2A, EIF2A, EBF2, SLC9A6, ERO1B, PTPN13, TRIM22, TNIK, THRB, YWHAE, CRMP1, RTF2, FJX1, EIF3F, EDARADD, MAPRE3, RPS23, P4HA1, DLGAP5, INPP5B, NCOA2, SNX25, MID2, ADD2, GPC6, EME2, HSDL1, HUWE1, ACHE, UGDH, ACAA1, GON4L, SLC1A5, NTM, CLXN, P4HB, SELENOK, PSENEN, SEC63, YWHAG, SCUBE3, SFXN3, PLA2G3, ADCY6, RPS20, MKX, NDRG4, KIF4B, NEMP1, TUBB2B, SLC29A1, SALL2, AKAP1, GNG4, GSTM2, NFASC, SLC7A11, DOCK2, TPM4, FAM131B, MFAP4, SRPK2, TRIM66, CCNA2, SEPTIN6, NCAPD2, NELL1, MOV10L1, DYNC1H1, CFAP90, STARD4, ALDH5A1, PGM3, DRC1, MYO5A, FLRT2, CKS1B, MTFR1, FBLIM1, IRGQ, ATP8B2, GADD45B, TRPC4, WDR82, EDEM1, IK, B3GALT5, CENPI, RTL5, FOS, EIF4EBP1, TLCD1, GAB2, MAGEE1, KIF18A, MB21D2, NKRF, HMOX2, CDCA2, NTAN1, BNIP3L, DNAJC10, ASIC4, COX6C, NEUROD1, FAM9A, KCNG1, MAPK11, ATP6V1G2, RPS6, CFAP47, SMARCC2, THSD4, HCN3, FHL2, LONRF3, FANCB, CSAD, STAT3, SLC1A4, TSEN15, KIRREL1, GNB1, KCNMB4, TBL1X, VIM, GPR83, JAKMIP2, PNPO, ATP5MC1, DIRAS3, MSRB2, PLOD2, SSH2, AP3B2, KCTD16, YARS1, NFE2L3, CEP192, APBB1, SPTBN1, TBC1D9, ZNF608, CLASP1, JAG2, DNAH11, LRRN2, PDCD4, PAFAH1B2, PMP2, TUBB, NGRN, PLA2G4C, SPCS3, OLFM1, GLDN, RNF152, SNCG, FDX1, SYT7, CNP, TRAM1, PRIM1, ACAD8, RAB15, ATAT1, CHD4, IL13RA2, PXDC1, AOC3, RPRM, TRAPPC3, SRRM1, CIB2, AURKA, LMTK2, TPPP, PRELID2, CARS1, ANP32B, SLC7A5, CCDC24, PKHD1L1, TMED2, THYN1, PAPSS1, SPEN, SYT1, PIK3R3, BICD2, PRKD1, CLTB, TMEM200A, MINDY1, NUDT16, DCTPP1, PDE2A, NOL4L, KLHL13, KLHL42, YTHDF2, LCN9, PCYOX1L, ALG5, TMTC1, PPIB, RNF180, SAMHD1, ZSWIM5, OPCML, VPS16, CALR, SGPL1, DAAM1, SYN1, DDX24, CRABP2, C3orf52, TCAF1, PBX1, CFAP144, LGI2, H3-3B, KIT, SGSM3, STC2, MECP2, SGCG, DPYSL2, COX6A1, MARCKSL1, EP300, NUSAP1, ZSCAN30, CA11, OCRL, NDRG3, STX1B, TMTC2, BCL11B, ERVK3-1, SFMBT2, CNNM1, TMEM47, CRYBG3, PCYOX1, KDM5B, CEND1, POLR3A, ANK3, CCDC184, XRCC5, RHOBTB3, EXPH5, CA8, GXYLT2, ERAP1, FAM107A, UBC, DNAJC6, BDH2, TRAPPC3L, JUP, SIK3, POC1B, AP2A2, LRP2, VCAN, BRF2, SVEP1, CTNNA2, TTK, C20orf96, NUDT4, MXRA5, PLEKHA6, RTKN2, BTN3A1, DNAH2, PRKX, KMT2E, EFR3B, GTSE1, NGB, CDKN2C, CEBPG, RPS6KL1, EEF1A1, SNX9, NIPSNAP1, GAD1, BCAT1, PDK1, TAF1D, PGGHG, CFAP126, SH3BGRL3, TRAPPC1, PPFIA3, PHGDH, SHMT2, SHF, SLC27A2, RCBTB2, SARS1, SOX6, KLHDC7B, GAS7, NRXN3, SOX21, DIO3, KIF23, TMEM44, ADRA2A, DBF4, NR3C2, NIBAN1, TRIM32, SLC6A5, TPBG, ZMYM3, MIMS2, BMP8B, AKR1B1, ZKSCAN1, FNDC3B, EIF3E, TMPRSS7, GNAI1, SNAP25, ABCC5, GABRB2, MEAK7, VAT1, CLIC5, ACVR1B, TMEM59L, SYT11, CNPY4, FAM216A, IGF2, SH3BP5, AKR1C1, CDC42BPA, ATP6V0E2, RAB3B, ADD3, JDP2, MAGED1, E2F1, NALF1, TRAFD1, MASP1, TCTA, SMAP2, PTPN21, DEPDC1, DNAJB11, GGT7, DCAF4L1, FAM234B, SUPT5H, PCYT1B, HERPUD1, PKP2, POU4F2, MPHOSPH8, CLCN4, CYBRD1, KDM1A, AMPD3, STEAP3, PCK2, RTP1, PEX13, PUM3, TPST1, SF3B3, TCEA1, PMAIP1, RIMS1, NSG1, CUX2, FIGNL2, DBI, DLG2, DIAPH3, NUDT2, DUSP8, MYT1, DCLRE1C, FAM227A, KIF26A, PDZD7, RPN1, LYN, UBA1, NPPC, GABARAPL2, UGGT1, CGN, ATXN7L3B, FMN1, TMA7
Column: NIHMS1537448-supplement-SI_dataset_1.xlsx-SYNERGY-FDR10-ensembl
Caption: conducted RNA-seq of 21-day NGN2-excitatory neurons with SNAP91 and TSNARE1 CRISPRa/i (Supplementary Fig. 3A–D, **Supplementary Dataset 1**)

Paper: PMC6778520 (part 21 of 22)
